Paper: PMC6798180
Source: Rummagene, which extracts columns of genes from supplementary tables. Genes are given as human symbols even where the study used another organism, and not in the table's order.

Column: Data_Sheet_1.docx-4-mAbs
Caption: CD80-Alexa Fluor 700, HLA-DR-APC, and CD95-FITC for 30 min in the dark at 4°C (**Supplementary Table 1**)  Click here for additional data file
Genes (9): BAG6, C5, C9, CENPX, ENPP3, F7, GPANK1, HMX1, PLEKHM1

Column: Data_Sheet_1.docx-5-Marker
Caption: CD80-Alexa Fluor 700, HLA-DR-APC, and CD95-FITC for 30 min in the dark at 4°C (**Supplementary Table 1**)  Click here for additional data file
Genes (6): CD14, CD19, CD27, CD80, FAS, NCAM1
